Paper: PMC10898717 (part 3 of 3)
Gene lists read by software from the paper's tables and supplementary files (Rummagene). Names were converted to human gene symbols, whatever the organism studied; row order is not kept.

Column: mmc7.xlsx-1T_male_rete_reproductive_tract-gene
Genes (613): ABCC3, ABHD11, ACAA2, ACADVL, ADAMTS5, ADAMTS9, ADGRF1, ADGRG1, ADGRG6, AGPAT2, AIG1, AKAP12, AKR1B1, AMH, AMHR2, ANXA1, ANXA11, ANXA2, ANXA3, ANXA4, AP1M2, AP1S1, AP1S3, APCDD1L, APOA1, APOBEC3C, AREG, ARFGEF1, ARG2, ARHGAP18, ARHGAP29, ARHGAP5, ARHGAP8, ARL4C, ARPC1B, ARRDC3, ARSJ, ASRGL1, ATF3, ATP1B1, BAG3, BCAM, BEX1, BGN, BHLHE40, BICC1, BIK, BIRC3, BMPR1B, BTG1, C11orf96, C12orf75, C19orf33, C1GALT1, CA2, CALD1, CALY, CAPG, CAST, CAV2, CCDC198, CCDC34, CCDC50, CCL2, CCL20, CCN1, CCND1, CCND2, CD24, CD2AP, CD40, CD44, CD47, CD55, CD70, CD83, CD99, CDC6, CDH1, CDH11, CDH6, CDK2AP2, CDKN1C, CDS1, CENPV, CENPX, CGN, CHEK1, CHMP4C, CIB1, CITED2, CKS2, CLCF1, CLDN1, CLDN11, CLDN3, CLDN4, CLDN6, CLDN7, CLEC11A, CLIC1, CLSPN, CLU, CMTM7, CNIH4, CNPY2, CNTFR, COA3, COBLL1, COL1A1, COL1A2, COL3A1, COL6A1, COL6A2, COL7A1, COL9A3, COMT, CPE, CPM, CPVL, CRB3, CREB5, CRIP1, CRIP2, CRYL1, CSRP2, CST3, CTHRC1, CTSH, CTSV, CXCL12, CXCL16, CXXC5, CYBA, DACH1, DBNDD2, DCBLD2, DCDC2, DCN, DCXR, DHFR, DKK1, DKK3, DLK1, DMKN, DNAJB4, DNMBP, DOC2B, DPYSL3, DSC2, DSP, DSTN, DUSP2, EBNA1BP2, ECHS1, ECT2, EDN1, EFNB2, EGR1, EGR2, EIF5A, ELF3, EMILIN1, EMP1, EMX1, EMX2, ENO1, EPB41L5, EPCAM, EPS8L2, ETV4, EVA1A, EZR, F11R, FABP5, FAH, FAM107B, FAS, FBLIM1, FBXO17, FBXO21, FBXO32, FGD6, FGF18, FILIP1L, FKBP4, FLNB, FN1, FNBP1L, FOSL1, FOXA2, FREM2, FRMD3, FSCN1, FXYD2, FXYD5, G6PD, GADD45G, GAL, GALNT14, GALNT3, GALNT6, GAS6, GATA3, GATM, GCHFR, GFRA1, GINS2, GIPC1, GLRX, GMNN, GNG11, GNG4, GPAT3, GPC3, GPRC5A, GPRC5C, GPX4, GRAMD2B, GRB14, GRN, GSTA1, GSTA4, GSTM3, GSTP1, GTF3A, HACD3, HBEGF, HCFC1R1, HEBP2, HES4, HHEX, HIPK2, HLA-A, HLA-B, HLA-C, HMGA1, HMGB3, HNF1B, HNRNPAB, HOMER2, HOOK1, HOXA10, HOXA3, HOXA5, HOXA7, HOXA9, HOXB2, HOXB3, HOXB4, HOXB5, HOXB6, HOXB7, HOXB8, HOXB9, HPGD, HS3ST1, ICA1, ID1, ID2, IER3, IER5, IFI27L1, IGF2BP3, IGFBP3, IGFBP5, IGFBP6, IGFBP7, IL11, IL23A, IL32, IL4I1, IMP4, IMPA2, INAVA, INHA, INHBA, IQGAP1, ISG20, ISYNA1, ITGA2, ITGA3, ITGA4, ITGB3, ITGB6, ITGB8, ITM2B, JADE1, JAG1, JAK1, JMJD6, JUN, JUP, KCNJ15, KCTD1, KCTD12, KIAA0040, KITLG, KLF5, KLF6, KRT17, KRT18, KRT19, KRT7, KRT8, LAD1, LAMA3, LAMB1, LAMB3, LAMC2, LAMP5, LCK, LEF1, LGALS1, LGALS7B, LHX1, LIMA1, LIMD2, LIPG, LLGL2, LMO7, LRATD2, LRBA, LRP10, LRRFIP1, LRRTM1, LSAMP, LTBP4, LYPD1, LYPLA2, MACC1, MACF1, MAL, MAL2, MALL, MALT1, MAP7, MARVELD2, MBP, MCM10, MCM3, MCM4, MCM7, MECOM, MEIS1, MET, MFAP2, MFGE8, MFHAS1, MGLL, MGST3, MID1, MISP, MITF, MLLT3, MMP13, MMP2, MMP7, MMP9, MNS1, MPZL2, MRPL20, MRTO4, MSLN, MT1X, MT2A, MYH14, MYLIP, MYO1E, MYO5B, MYO6, MYOF, NAALADL2, NCAM1, NCEH1, NDFIP1, NDRG2, NEXN, NFE2L3, NIPAL1, NMB, NNAT, NOS1AP, NPFFR2, NR4A1, NRGN, NRIP1, NRK, NTNG1, NUDT10, NUDT4, OCIAD2, PAK2, PAQR5, PARD6B, PATJ, PAX2, PAX8, PCDH9, PCOLCE, PCP4, PCSK1N, PDAP1, PDGFB, PDGFRA, PDLIM1, PDLIM5, PERP, PFN1, PGCKA1, PHACTR2, PHLDA2, PITPNM1, PKIA, PKM, PKP3, PLAGL1, PLAU, PLEK2, PLEKHA1, PLP2, PLPP2, PMEPA1, PNOC, PNP, POSTN, POU2F2, POU3F3, PPARG, PPFIBP1, PPM1G, PPP1R14C, PPP1R16A, PRDX1, PRKAA2, PRMT1, PRR15, PRSS35, PSAT1, PSMD2, PTBP3, PTGES, PTGR1, PTPN13, PTPN14, PTPN3, PTPRF, PTPRK, QPCT, QPRT, RAB11FIP1, RAB25, RAB3B, RAB3IP, RAD51AP1, RAMP2, RANBP1, RAP2B, RASD1, RASGEF1B, RASSF7, RASSF9, RBBP8, RBM47, RBP4, RBPMS, RDH10, RDX, REEP6, RFK, RGS20, RHOD, RIPK2, RNASE1, RNASET2, RNF213, RPL22L1, RTKN2, S100A10, S100A11, S100A13, S100A14, S100A16, S100A2, S100A4, S100A6, SACK1B, SAMD11, SCARB2, SCG2, SCIN, SEC11C, SEMA3A, SEMA4D, SERINC2, SERPINA5, SERPINB1, SERPINF1, SERTAD4, SFN, SH2D3A, SH3BGRL3, SH3YL1, SINHCAF, SIPA1L1, SLC14A2, SLC25A39, SLC38A1, SLC38A5, SLCO4A1, SNX10, SNX2, SOD2, SOX17, SOX4, SPARC, SPINT1, SPINT2, SPON1, SPP1, SPRR2F, SPTBN1, SQOR, SRGAP1, SRPK1, SST, SSTR2, ST14, ST3GAL4, ST8SIA4, STAP2, STAR, STAT1, STON2, STRBP, SWI5, SYNGR2, SYTL2, TACSTD2, TAGLN2, TAGLN3, TARS1, TBC1D9, TCEAL2, TCIM, TES, TFAP2A, TFPI2, TGFBR2, TGM2, THSD7A, TIA1, TIMCC, TIMP1, TIMP2, TM4SF1, TMEM100, TMEM265, TMEM51, TMSB4X, TNFRSF10A, TNFRSF12A, TNFRSF19, TNFRSF6B, TNFRSF9, TOX3, TP53I3, TPBG, TPD52, TPD52L1, TPM1, TPM2, TSHZ2, TSPAN6, TSPO, TSPYL2, TUBA1C, TUBA4A, TUBB2B, TUBB3, TXNIP, TYMP, TYMS, UBASH3B, UBE2S, UCHL1, UCHL3, UFD1, UGCG, UGT3A1, USP53, UTRN, VAMP8, VCAN, VGF, VGLL3, VMP1, WEE1, WFDC2, WNT7A, WNT7B, WSCD1, WT1, WWC1, WWTR1, XRCC5, ZDHHC12, ZDHHC3, ZEB2, ZFAND5, ZFHX3, ZFP36, ZNF608

Column: mmc8.xlsx-1T_female_rete_reproductive_tra-gene
Genes (655): A4GALT, AAGAB, ABCB1, ABHD11, ABLIM1, ACAA2, ADAMTS6, ADAMTS9, ADGRG1, ADGRG2, ADH1C, ADRA2C, AFDN, AFF1, AGTRAP, AIG1, AKR1C3, ALCAM, ALDH1A1, ALDH1A2, AMACR, AMHR2, AMOTL2, ANGPT1, ANK3, ANKS1A, ANP32E, ANXA11, ANXA2, ANXA3, ANXA4, AOPEP, AP1M2, APLP2, APOA1, APOBEC3C, APOE, APP, AQP3, AR, ARHGAP24, ARHGAP8, ARHGEF28, ARHGEF35, ARID3A, ARL4C, ARRDC3, ARSL, ASAH1, ASAP2, ASRGL1, ATF3, ATP1B1, ATP1B3, ATP6V0C, ATP6V0E1, AVPR1A, BBLN, BCAM, BCAS3, BEND7, BEX1, BEX2, BGN, BHMT, BHMT2, BICC1, BICD1, BLNK, BMP3, BMP4, BMP7, BMPR1B, C11orf96, C12orf75, C19orf33, C1GALT1, C1QTNF3, C7, CA12, CA2, CAB39L, CACNB4, CADPS2, CALD1, CALY, CAMK2N1, CAPG, CAV1, CCDC198, CCDC6, CCN1, CCN2, CD24, CD2AP, CD9, CDC42EP5, CDH1, CDH11, CDH2, CDH6, CDKL2, CELF2, CFI, CHL1, CLCN5, CLDN1, CLDN3, CLDN4, CLDN6, CLDN7, CLEC11A, CLIC1, CLINT1, CLU, CMTM6, CMTM7, CNKSR3, COBLL1, COL11A1, COL14A1, COL18A1, COL1A1, COL1A2, COL3A1, COL4A4, COL4A6, COL5A2, COL6A2, COL6A3, COMMD7, COTL1, CPE, CPVL, CRABP2, CREB5, CREG1, CRIP1, CRIP2, CRYL1, CRYZ, CSRP2, CTHRC1, CTSB, CTSH, CTTNBP2, CTXN1, CXADR, CXCL14, CXCL2, CXCL3, CXXC5, CYB5A, CYBA, CYS1, CYYR1, DAAM1, DAB2, DACH1, DBI, DBNDD2, DCDC2, DCN, DDAH1, DDIT4, DES, DLC1, DLK1, DNAL4, DNALI1, DNMBP, DNPH1, DPF3, DPP4, DPP7, DPPA4, DSC2, DSP, EAF2, EFNA1, EFNB2, EGFL6, EGLN3, ELF1, ELF3, EMID1, EMILIN1, EMP3, EMX2, EPB41L2, EPB41L5, EPCAM, EPHA7, EPS8L1, ERBB2, ERLN, ETFB, EYA3, EZR, F11R, FAH, FAM107B, FAM169A, FAM171A1, FAM181B, FAT1, FBLIM1, FBLN1, FBXO21, FBXO32, FGF18, FGF9, FGFR4, FHOD3, FLRT2, FLRT3, FNBP1L, FOLR1, FOXQ1, FST, FSTL3, FTL, FUOM, FXYD2, FYN, FZD1, FZD6, GABRA2, GALNT11, GALNT14, GAREM1, GAS1, GAS6, GATA3, GCHFR, GLIS3, GLS, GLUL, GMNN, GPC1, GPC3, GRB14, GRB7, GRN, GSTM3, GSTP1, GYPC, H2AC6, HACD3, HDGF, HES4, HIPK2, HLA-A, HLA-B, HMGA1, HNF1B, HOOK1, HOOK2, HOPX, HOXA10, HOXA9, HOXB2, HOXB3, HOXB4, HOXB6, HOXB7, HOXB8, HOXB9, HOXD1, HOXD3, HOXD8, HPGD, HPN, HSD17B8, HSPA1A, HSPA1B, ICA1, ID1, IER3, IFI44L, IFI6, IFITM1, IGFBP2, IGFBP3, IGFBP4, IGFBP5, IGFBP7, IMPA2, IRS2, IRX1, ISLR, ITGA2, ITGB8, ITM2A, ITM2C, IVNS1ABP, JADE3, JAG1, JUN, KANSL1L, KCNJ15, KCNJ16, KCTD1, KIAA1217, KIF12, KIF21A, KIF3B, KIF9, KLF13, KLF5, KLF6, KLHL24, KLK11, KRT19, KRT7, KRT8, LACTB2, LAMA1, LAMB1, LAMP5, LBH, LCORL, LEF1, LEFTY1, LGALS1, LGALS3, LHX1, LHX9, LIMCH1, LLGL2, LMBRD1, LMO7, LRATD1, LRATD2, LRIG1, LRIG3, LRPAP1, LRRC17, LRRFIP1, LRRIQ1, LRRN1, LRRTM1, LSAMP, LUC7L, LYPD1, LYPD6B, MAF, MAFB, MAL, MAL2, MALT1, MAP3K1, MAP3K21, MAPK10, MAPK13, MARCHF11, MARCHF3, MARCHF9, MARVELD3, MBNL3, MBP, MDH1, MECOM, MEIS1, METRNL, METTL9, MFAP4, MFHAS1, MGST3, MITF, MLLT3, MMP2, MMP7, MNS1, MORN2, MPC2, MPPED2, MRPL3, MSLN, MTSS1, MTURN, MTUS1, MYEF2, MYO10, MYO6, NAALADL2, NAT14, NCOA7, NEDD4L, NEDD9, NFKBIA, NHERF2, NKAIN4, NOS1AP, NOTCH2, NOTCH3, NOTUM, NPNT, NPR3, NPW, NPY, NR2F6, NRCAM, NRGN, NRIP1, NRK, NRP2, NSG1, NTN4, NTRK2, NUAK1, NUAK2, NUDT10, NUDT4, OCIAD2, ODC1, OLFML3, ORC4, PACRG, PAM, PARD6B, PATJ, PATZ1, PAWR, PAX2, PAX8, PCBD1, PCDH18, PCOLCE, PCP4, PCSK1N, PDGFA, PDGFRA, PDLIM1, PDZD8, PDZK1, PEG3, PERP, PGM5, PHGDH, PHLDB1, PHLDB2, PICALM, PIERCE1, PIK3R1, PITX2, PKD2, PLAC1, PLAT, PLAU, PLEKHA1, PLK2, PLPP5, PLS3, PMM1, PMP22, PNOC, PNP, PODXL2, POMC, POSTN, POU3F3, PPA1, PPFIBP1, PPIC, PPP1R9A, PRKAA2, PRKAR2B, PRPS2, PRSS35, PRSS8, PSAT1, PTBP3, PTGDS, PTGR1, PTN, PTPN13, PTPN14, PTX3, QPCT, RAB11FIP1, RAB11FIP2, RAB25, RAB3IP, RAI2, RALBP1, RALGPS2, RAMP2, RASGEF1B, RASSF4, RASSF7, RASSF9, RBM47, RBPMS, RCN2, RDH10, RESF1, RHOB, RHOBTB1, RIDA, RNASE1, RNASET2, RNF212, RNF43, RTL10, RUNX1T1, S100A10, S100A11, S100A13, S100A14, S100A6, SAMD11, SBSPON, SCGB2A1, SCIN, SCUBE3, SCX, SDC4, SELENOM, SEMA3A, SEMA4D, SEPTIN11, SERINC2, SERPINF1, SERPINI1, SFRP1, SH3YL1, SHMT1, SHTN1, SINHCAF, SIPA1L1, SKAP2, SKIL, SLBP, SLC12A2, SLC14A2, SLC16A10, SLC37A4, SLC44A3, SLC48A1, SLC8A1, SLIT2, SMAD7, SMIM14, SMIM24, SMTNL2, SNCA, SNX29, SOCS3, SORBS2, SOX17, SOX9, SPATS2L, SPEF2, SPINT1, SPINT2, SPP1, SPRR2F, SPX, SRGAP1, SRGAP3, STAT1, STON2, STX3, STXBP6, SUCNR1, SUCO, SUMF1, SYNE1, SYNE2, SYNGR2, SYTL2, TACSTD2, TAGLN2, TBC1D7, TBC1D9, TBX1, TBX2, TBX3, TCAIM, TCEAL2, TCEAL7, TCF21, TCIM, TES, TEX9, TFAP2A, TFDP2, TFEC, TGFB2, TGFB3, TGFBR2, TGIF1, TGOLN2, TIA1, TIMP1, TLE4, TM7SF2, TMEM123, TMEM139, TMEM176A, TMEM176B, TMEM47, TMSB4X, TMUB1, TNFRSF10B, TNFRSF12A, TNFRSF19, TNNT1, TOM1L1, TPD52, TPM2, TRABD2B, TRIB1, TRIM24, TSC22D1, TSC22D3, TSPAN12, TSPAN33, TSPO, TSTD1, TTC28, TUBB2B, TXNIP, UCP2, UGCG, UGDH, UGT2B7, UGT3A1, USH1C, USP25, UTRN, VAMP8, VAV3, VCAN, VEPH1, VIM, VMP1, WFDC2, WIPF3, WNT5A, WNT9B, WT1, YPEL2, YPEL5, ZBED3, ZBTB20, ZFHX3, ZNF219, ZNF385B, ZNF44, ZNF703, ZNF737, ZNF770, ZNRF3
